Paper: PMC7618005
Gene lists read by software from the paper's tables and supplementary files (Rummagene). Names were converted to human gene symbols, whatever the organism studied; row order is not kept.

Column: EMS207354-supplement-5.pdf-0-Target_gene
Genes (5): GAPDH IFI44L IFNB1 OAS3 TNFSF10
